Gene lists read by software from the paper's tables and supplementary files (Rummagene). Names were converted to human gene symbols, whatever the organism studied; row order is not kept.

Genes (18): ITGA2B, GGT1, PCYT1A, GGCT, UGT8, ATM, GLS, QPCT, FBN2, CAT, GCA, TGM2, SFXN1, SERPINA1, MPG, GCG, GUCY2C, GLYAT
Column: 25-00605_WEIL_SupplementaryTable2.xlsx-VP1-refernce_codon

Paper: PMC12397726
